Gene lists read by software from the paper's tables and supplementary files (Rummagene). Names were converted to human gene symbols, whatever the organism studied; row order is not kept.

Genes (27): RMDN2 GBP1 ADGRF1 GCNT3 CACNA1H TCF4 ADAP2 NUPR1 NREP BMP4 RP1 TAFA2 GPX5 NCKAP5 TTYH1 SYT1 INHBE MEGF11 DOCK10 NTM SRC GCNT2 PMEPA1 PSG1 NRP2 SLAMF7 PHF21B
Column: gi-2020-18-4-e37.nxml--Gene_name
Caption: genes (Fig. 1B). In the combination-treated cells, 358 genes were downregulated; among them, 73% (**2**)  Top 10 downregulated genes in AGS cells treated by iBET-151 and paclitaxeliBET-151ADGRF1PMEPA1PSG1NTMCACNA1HSLAMF7BMP4NRP2TCF4SRCPaclitaxelDOCK10ADAP2SYT1NREPMEGF11FAM19A2GCNT2TTYH1RMDN2NCKAP5CombinationGBP1INHBENUPR1GPX5RP1GCNT3PHF21B

Paper: PMC7808866
